Paper: PMC11366510
Source: Rummagene, which extracts columns of genes from supplementary tables. Genes are given as human symbols even where the study used another organism, and not in the table's order.

Column: ab-23-0548-Supplementary-Table-3.pdf-0-Gene_Name
Genes (7): CAV3, CFL2, DLX3, GAPDH, MYF6, SH3RF2, TPM1

Column: ab-23-0548-Supplementary-Table-10.pdf-0-gene_name
Genes (44): A1CF, ALDOA, APOH, ARX, ASB11, BLCAP, C8A, CAND2, CAV3, CDIP1, CFL2, CPB2, DES, DNAJC22, DNPEP, ESRP2, FOXD3, GAPDH, GC, GPI, HOXA10, INSYN1, KRT8, LBX1, MYF6, NF2, NT5C1A, PABPC4, PHKA1, PHKG1, PKLR, PLG, RYR1, SLC2A2, SLCO1B3, SYNGR2, TMEM182, TMEM38A, TMOD4, TPI1, TPM1, TTR, YBX3, YIPF7

Column: ab-23-0548-Supplementary-Table-10.pdf-1-TMPRSS6
Genes (42): A2M, ACO1, AK1, APOA2, APOB, ASPDH, BZW2, C10orf90, C8B, CAPN1, CAVIN4, CCDC180, CDH15, CDH17, CHRM2, CUL3, F2, FGA, FOXA1, FOXA2, FSD2, HAAO, HGFAC, KIN, KRT18, MET, MYF5, NUDT5, PGAM1, PGK2, PKNOX2, PRPS1L1, RRAGD, SERPINA10, SLC30A10, SLN, SPINK5, STAC3, SULT1C3, SYNPO, SYPL2, WDFY2

Column: ab-23-0548-Supplementary-Table-10.pdf-2-MLIP
Genes (33): ACTR3B, ACYP2, AMPD1, ARL6IP5, ASB14, BBS5, BPGM, CAP2, CASQ2, CREB3L3, DNAJB2, FHOD1, FLII, FTCD, HACD1, HRG, ITIH2, IYD, KY, MYLK2, NEB, ORM1, PDE4DIP, PGLYRP2, PRDM4, PRKAB2, PRKAG1, RRP12, SCRN3, SHF, SIGIRR, SLC35E2B, UNC45B

Column: ab-23-0548-Supplementary-Table-12.pdf-0-gene_name
Genes (26): A1CF, ALDOA, ARX, CAV3, CFL2, CPB2, DNPEP, FOXD3, GC, GPI, HOXA10, INSYN1, LBX1, MYF6, NF2, PABPC4, PHKA1, PHKG1, PKLR, TMEM182, TMOD4, TPI1, TPM1, TTR, YBX3, YIPF7

Column: ab-23-0548-Supplementary-Table-15.pdf-0-Genes
Genes (6): CAV3, CFL2, DLX3, MYF6, SH3RF2, TPM1
